Paper: PMC12626190
Gene lists read by software from the paper's tables and supplementary files (Rummagene). Names were converted to human gene symbols, whatever the organism studied; row order is not kept.

Column: jmotherandchild-29-1-jmotherandchild.20252901.d-25-00019.nxml-Table_1-Gene_name; jmotherandchild-29-1-jmotherandchild.20252901.d-25-00019.nxml-Table_2-Gene_name
Genes (6): PLEKHG1, PLEKHA1, FTO, APOE, LPL, TLR4
